Paper: PMC7862275
Source: Rummagene, which extracts columns of genes from supplementary tables. Genes are given as human symbols even where the study used another organism, and not in the table's order.

Column: 41698_2021_144_MOESM7_ESM.xlsx-T3_vs_T1_HSC_MPP-T3_vs_T1_HSC_MPP
Caption: Supplementary Data file 5
Genes (146): EBF1 STAT1 CGA NGLY1 ACVR1C CSF2 MAPK3 BMP15 SPI1 IL1A MEF2D PGF BMP6 MAVS MMP1 FOSL1 IRF7 IRF3 NOD2 ZFP36 MIF EP300 IRF5 TGFB1 STAT6 IL1RN PTK2B MAPK8 SIRT1 CD244 EPHB1 NCR2 TNFRSF8 RAF1 IL6R IFNK TGFA TXN TRIM24 FZD9 DUSP5 FOXO3 NUPR1 IFNB1 IFNA4 BTNL2 FASN EGR1 STAT3 PIN1 NR1H2 MAP3K1 NLRP12 NR3C2 CREBBP AREG FGF1 VCAN NRAS CHRM1 MAP3K8 IKZF1 TNFSF12 TREX1 GAB2 EP400 ACKR2 PNPT1 NKX2-3 EGF IGF1 DUSP1 E2F3 GNRH1 MET IFNL4 IFNL1 TLR2 EBI3 TREM1 ZMPSTE24 PRL NAMPT FOXO1 EDN1 CCN5 IL7 FGFR3 MEF2C IRF9 RUNX3 LYN CTSG PARP9 PTH GLI3 IL33 MAPK10 KRAS GATA2 FCER1G FCGR2A ELK1 IFNA2 VEGFA XIAP RELA IFNG STAT5A IRF8 F3 BDNF MAP2K7 SGPL1 MAPK7 NEDD9 TRH PML TAC1 CLEC7A IRF1 FOXO4 FGF2 GDF9 KITLG IL6 INS GPER1 FOXL2 IL3 SFTPA1 MAPK1 CBX7 APEX1 HBEGF SMAD3 IL18 CREB1 GAPDH GNAI3 CLEC12A PF4 PRDM16 BRCA1 DACH1 CCL5

Column: 41698_2021_144_MOESM7_ESM.xlsx-T3_vs_T1_MPP_GMP-T3_vs_T1_MPP_GMP
Caption: Supplementary Data file 5
Genes (120): TLR2 DACH1 SGPL1 IFNAR1 NLRC5 SASH1 IRF8 FOXO1 IFNL1 SPI1 IL1RN GAPDH MSC FCER1G CD14 IFNG MAVS IRF3 IFNB1 ENG IRF9 IFNK PTGER4 FOSL1 DUSP5 IRF1 POU2AF1 PML PARP9 DNASE2 BMP15 NKX2-3 PNPT1 EPHB1 TNK1 STAT5A EGF TREX1 IRF5 MAPK8 SIRT1 APEX1 PRL SMAD7 CRH FOXL2 SMAD3 IKZF1 CREB1 STAT6 NUPR1 MAPK1 IFNA4 SP110 IFNL4 MEOX2 IGF1 NLRP12 STAT3 EIF2AK2 IL3 TRIM24 RAF1 TRH EPCAM ISG15 IFNA2 DUSP1 SHC1 PAX5 AREG EBI3 IKZF3 MEF2C BRCA1 CCL5 ELK1 CLEC12A NRAS LYN CNOT7 KRAS EGR1 CTSG MIF MAPK3 PRDM16 CHRM1 PTX3 FADD CD244 BTNL2 AHR CGA NGLY1 SOCS1 MAP2K1 IL33 FOXO3 GNRH1 IFNE BRD4 CREBBP LEP VCAN GNAI3 PDX1 BTK GAST TGM2 PF4 MUC1 IRF7 STAT1 MAPK7 ACKR2 VDR MAP3K8 IFNAR2 TREM1

Column: 41698_2021_144_MOESM7_ESM.xlsx-T3_vs_T1_MEP_1-T3_vs_T1_MEP_1
Caption: Supplementary Data file 5
Genes (124): FCER1G CREM SASH1 KLF11 MAPK8 MITF PML SMAD3 IFNL1 SFTPA1 IRF7 TNK1 PTH ISG15 STING1 EBF1 FOXO3 MSC DOCK8 BDNF IL17A PRKCB IFNB1 IL3 IRF3 RIGI IRF4 MMP1 KRAS LEP SMAD4 PRKCE CFTR CD247 NTRK1 MAP3K8 STAT3 VCAN NR3C2 IFNA4 MAPK7 TRIM24 PTK2B PDGFB IL2 DACH1 STAT5A EGR1 NUPR1 IL1RN FGF2 TOB1 NKX2-3 NLRC5 SIRT1 DUSP1 SPI1 EIF2AK2 BTK PRL FADD FOXO4 PARP9 MAPK10 SAMSN1 CTSG SGPL1 MEF2D IFNL4 TFPI2 F3 TREX1 CGAS MET TIMP3 DNASE2 IFNK PGF IRF5 PNPT1 IRF8 BRCA1 CNOT7 FOXL2 PIK3CG ACVR1C RUNX3 IFNAR2 PPP2CA IFNG EPHB1 IFNA2 IRF1 CREB1 TREM1 IGF1 GAPDH SOCS1 IFNE OGT AHR PTGER4 NAMPT IRF9 AREG MAVS MAPK1 PTX3 LYL1 TLR2 EGF CHRM1 TGM2 FOSL1 GNRH1 ACKR2 STAT1 MEF2C USP18 GLI3 STAT6 NGLY1 APEX1 CLEC12A

Column: 41698_2021_144_MOESM7_ESM.xlsx-T3_vs_T1_MEP_2-T3_vs_T1_MEP_2
Caption: Supplementary Data file 5
Genes (122): CGA EGF POU2AF1 NLRC5 IFNL1 CIITA IRF8 ISG15 CREM MAPK7 INS PNPT1 YBX1 NLRX1 IFIH1 MAPK1 SOCS1 PRDM16 SMAD3 IL3 KAT5 EPCAM ETV4 RIGI SASH1 EBI3 LRPAP1 EPHB1 IGF1 SMARCB1 NUPR1 SFTPA1 N4BP1 GSK3B ATIC DUSP5 KRAS SAMHD1 SPP1 CREB1 FGF2 TGM2 STAT1 IL17A MAPK8 EGR1 BMP6 NEDD9 SGPL1 IFNB1 IL1RN SIRT1 SPI1 VEGFA PGF CEBPA IFNAR1 ACKR2 IFNA2 STAT6 RNF31 DNASE2 TRIM24 TGFA FOSL1 IRF3 STING1 IRF1 NGLY1 TWIST1 AREG NKX2-3 PTH DUSP1 IFNG STAT3 CLEC12A HSP90AA1 PSEN1 FGF7 EDN1 IFNAR2 PRKCA BMP15 APEX1 IFNL4 MEOX2 VCAN BTNL2 IL10RA CBX7 SP110 TAB1 HMGA1 NGF RXRA HBEGF PARP9 PRL PML SMAD7 IRF7 FMR1 FZD9 NRAS IFNK SMAD4 MSC TLR2 CNOT7 IRF5 PPP2CA MAPK14 USP18 MAVS CLDN7 EBF1 TGFB1 IL27 CRH SOX4 KL

Column: 41698_2021_144_MOESM7_ESM.xlsx-T2_vs_T1_HSC_MPP-T2_vs_T1_HSC_MPP
Caption: Supplementary Data file 5
Genes (58): MLXIPL SFTPA1 MYC NKX2-3 IRF5 STAT1 IRF1 ECSIT TLR4 CGAS IRF4 AREG TLR7 USP18 RIGI ANXA1 STING1 IFNAR1 SPI1 IFNG TNFSF10 MYD88 NGLY1 SIRT1 PTGS2 IKZF1 STAT2 BRCA1 ACKR2 TRIM24 TICAM1 TLR9 OSM PML IFIH1 PGR FOXA2 IFNA2 PRL NUPR1 IL1RN PNPT1 TNF DNMT3A IFNL1 TGM2 IL1B MAVS IRF7 STAT6 SP110 JAK1 EIF2AK2 CSF3 IFNK IL1A IRF3 IFNB1

Column: 41698_2021_144_MOESM7_ESM.xlsx-T2_vs_T1_MPP_GMP-T2_vs_T1_MPP_GMP
Caption: Supplementary Data file 5
Genes (87): SNCA ACKR2 SIRT1 TLR9 TICAM1 IFNG IRF9 VCAN NGLY1 IFNL1 IL4 IRF3 TLR7 EBI3 PIK3CG JUNB SOX2 SAMSN1 PARP9 IL1A IL1B IL12B RPSA IRF1 IFNK STAT1 MAVS PRL EIF2AK2 TREX1 RIGI IRF7 STAT2 APP NR3C1 IFNL4 BRCA1 MAPK1 TRIM24 SPI1 IFNAR1 SMARCA4 IL21 STAT6 IFNE SOCS1 CEBPA SASH1 STING1 IFNA4 CGAS TAB1 PNPT1 PRDM16 IRF5 CLEC12A TGM2 PTGER4 TLR4 FADD STAT3 IFNA2 PAF1 AREG ID2 PGR AR DOCK8 TNFSF10 MYD88 USP18 NLRX1 IFNB1 TLR3 IL27 OSM NKX2-3 SOCS3 JAK1 TCF7L2 PML TNF MSC IFIH1 STAT4 PTGER2 IL1RN

Column: 41698_2021_144_MOESM7_ESM.xlsx-T2_vs_T1_MEP_1-T2_vs_T1_MEP_1
Caption: Supplementary Data file 5
Genes (84): TRADD TNF TLR7 IL33 IRF1 KMT2D TLR3 LGALS3 IL32 C5 DNASE2 IFNA2 TRIM24 CTNNB1 DNMT3B IFNB1 PRDM16 FN1 RIGI IFNL4 IFNAR1 MYD88 OSM JUNB TGM2 IRF3 TNFSF12 IL1A TLR9 HGF SOX4 ESR1 IRF5 AGER PML SOCS1 STING1 MAP2K1 IFNA4 IFNL1 JAK1 ELAVL1 NFKBIA SOCS3 JUN ITGB2 IFNE SPI1 PNPT1 NGLY1 ETS1 ACKR2 SERPINE1 IL1B MAPK1 STAT6 VCAN TICAM1 KCNK9 MAVS NKX2-3 FOSL1 IFNG IRF7 CGAS USP18 CSF1 SELPLG PKD1 STAT1 EIF2AK2 IL1RN BRCA1 MSC SIRT1 IL21 NEDD9 PRL MAP2K3 TSC2 NLRC5 IRF4 TLR4 SP110

Column: 41698_2021_144_MOESM7_ESM.xlsx-T2_vs_T1_MEP_2-T2_vs_T1_MEP_2
Caption: Supplementary Data file 5
Genes (131): ANXA1 IL7 STAT1 STING1 CGAS IKBKB MAVS MYCN IL1RN CSF2 BRCA1 TLR9 NR3C1 IL10RA MEOX2 NRAS DNASE2 OSM PRDM16 IFNL1 C5 CLEC12A TNFSF12 STAT6 TRAF2 TRAF6 PAF1 CNOT7 SAMHD1 IFNB1 SMAD4 IL6 USP18 PARP9 ELAVL1 CCL5 IRF1 SAFB SATB1 CXCL8 TNFSF11 TLR3 APP IL21 RIGI PIK3CG TICAM1 ITGB1 IL1B IRF4 PNPT1 SMARCB1 TAL1 TGM2 IKZF1 EBI3 CD28 MSC MAPK1 NLRC5 ACKR2 KRAS CIITA SP110 IFNE NFKBIA HMGB1 TLR4 AREG NLRX1 MYD88 TNFSF10 TNIP1 IKBKG JAK1 OSCAR TLR7 PTGER4 DOCK8 IL1A PRKCD WNT1 CREB1 IFNA4 IRF3 CD40LG IFNK RPSA EIF2AK2 CSF3 PSMB11 TAB1 PRL SAMSN1 SASH1 PML SOX4 FZD9 PPARGC1A FN1 NGLY1 IRF5 MLXIPL CLDN7 SMARCA4 IRF7 CD40 IFNA2 NKX2-3 SYVN1 ESR1 RUNX1 IL33 TNF SPI1 SIRT1 VCAN MARK2 ADORA2A SOCS1 IFNL4 IFNG TRIM24 IL27 HGF DDIT3 MYC TRADD IFNAR1 STAT2 KCNK9

Column: 41698_2021_144_MOESM4_ESM.xlsx-Foglio1-Gene
Caption: in 4 cell populations shared by the three samples, namely HSC_MPP, MPP_GMP, MEP_1, and MEP_**2**  Supplementary Data file 2
Genes (84): HLA-E CPPED1 CD74 MDK ANK1 HBD SPTA1 CSF2RB BAALC RCSD1 FCER1A IGLL1 APOC1 PNMT TPSAB1 HES6 SPNS3 PHGDH BLVRB CLEC12A LGALS1 DLC1 RHAG XK HLA-DPA1 RNASE2 CRHBP MGST1 HBQ1 IGFBP2 CTNNBL1 SPINK2 TIMP3 FREM1 ADD2 SELL NTRK1 GRAP2 CPA3 NLK DHRS9 PPP1R14A HLA-DRB1 NPW PKM CDCA7 HLA-DPB1 KLF1 APOE CD52 CD36 MS4A2 CD44 HOPX ITGA2B GATA1 CLMB RFLNB HDC TOP1MT CNRIP1 STXBP6 HLA-DQA1 PRAM1 RAB32 AVP CSF3R CDT1 MPO MINPP1 GIMAP1 PRKAR2B HLA-DRA HPGDS CTSG GYPB DHRS3 FCGR2A SLC40A1 TPSB2 MYL4 CA1 ENO1 NPR3

Column: 41698_2021_144_MOESM3_ESM.xlsx-Foglio1-Gene
Caption: these clusters in 4 cell populations shared by the three samples, namely HSC_MPP, MPP_GMP, MEP_**1**  Supplementary Data file 1
Genes (165): LRRC32 VWF SIGLEC10 CD36 XK RASSF6 HIF3A MPO ID1 DLK1 MYL4 ANK1 CCND1 HDC MINPP1 MCM4 NPR3 LGALS1 DKK1 CEBPD RFLNB C1QTNF4 SPTA1 BAALC RYR3 CPPED1 KLF1 SLC45A3 BAHCC1 HLA-DPB1 CDT1 MS4A2 TFR2 FUT7 SELL GRAP2 ITGA2B GIMAP7 DLC1 GIMAP1 PCDH9 IL33R ISG20 STXBP6 ADGRG3 CD44 IGFBP2 CRHBP APOE F2RL3 DEPTOR NFKBIA CA1 HLA-DRB1 LTBP1 NLK CDH1 CPA3 MYEOV FCGR2A ITGB3 ATP8B4 DHRS9 LY6G6F CSF2RB ADD2 RNASE2 CITED4 RNASE1 TRPC6 PPBP ANGPT2 GYPE HLA-DQA1 ENO1 PCNA ID3 KBTBD11 GP1BA APOC1 TPSAB1 HLA-DRA NPDC1 PCLAF HLA-DPA1 GYPB RHEX VEGFC TST SLC35D3 RBPMS CLMB TYMS FREM1 TSPOAP1 F13A1 KCNH2 CTSG SPNS3 PKM CR1L CSF3R SLC40A1 TRIB2 IGLL1 PHGDH PRKAR2B TPSB2 SMIM1 FCER1A AVP NPW HOPX ADA PKIG HLA-E TIMP3 CD74 FHL2 TNFSF13B CCDC68 NTRK1 ALOX5AP CDCA7 MAL RASGRP3 HPGDS HBD TUBB1 CLEC12A MDK RAB32 ANXA2 SPINK2 PPP1R14A PRAM1 BLVRB SPX CMTM5 NRIP1 CSF1 HES6 NKG7 GP6 PYGL PROS1 DHRS3 CLEC1B ADGRG6 RCSD1 PBK GATA1 SELP KALRN RHAG CNRIP1 GP9 CD52 CTNNBL1 HBQ1 TOP1MT GLOD5 PNMT PIEZO2 MGST1
